Source: Rummagene, which extracts columns of genes from supplementary tables. Genes are given as human symbols even where the study used another organism, and not in the table's order.

Genes (116): A1BG, A2M, AFM, AGT, AHSG, AMBP, APOA1, APOA2, APOA4, APOB, APOD, APOE, APOH, APOL1, APOM, ATAD2, BTD, C1QA, C1QB, C1QC, C1R, C1RL, C1S, C2, C3, C4A, C4B, C4BPA, C4BPB, C5, C6, C7, C8A, C8B, C8G, C9, CA1, CD14, CD5L, CDK20, CFB, CFH, CFHR1, CFHR2, CFI, CLU, CNDP1, CP, CPB2, CPN1, CPN2, F10, F11, F12, F2, F5, F9, FCN3, FGA, FGB, FGG, FN1, GC, GPLD1, HABP2, HP, HPR, HPX, HRG, IGFALS, IGL, IGLL1, ITIH1, ITIH2, ITIH3, ITIH4, JCHAIN, KLKB1, KNG1, LBP, LCAT, LRG1, LUM, MASP1, ORM1, ORM2, PGLYRP2, PIGR, PLG, PON1, PRG4, PROC, PROS1, PROZ, PRSS3, PZP, SAA4, SELENOP, SERPINA1, SERPINA10, SERPINA3, SERPINA4, SERPINA6, SERPINA7, SERPINC1, SERPIND1, SERPINF1, SERPINF2, SERPING1, SHBG, SIGLEC16, ST3GAL6, TESK2, TF, TTR, VTN
Column: BLOODA_ADV-2024-014165-mmc2.xlsx-Sheet1-Gene_names

Genes (124): A1BG, A2M, AFM, AGT, AHSG, AMBP, APOA1, APOA2, APOA4, APOA5, APOB, APOD, APOE, APOH, APOL1, APOM, ATAD2, BAZ2B, BTD, C1QA, C1QB, C1QC, C1R, C1RL, C1S, C2, C3, C4A, C4B, C4BPA, C4BPB, C5, C6, C7, C8A, C8B, C8G, C9, CA1, CASP7, CD14, CD5L, CDK20, CDO1, CFB, CFD, CFH, CFHR1, CFHR2, CFI, CLU, CNDP1, CP, CPB2, CPN1, CPN2, F10, F11, F12, F2, F5, F9, FCN3, FETUB, FGA, FGB, FGG, FN1, GC, GPLD1, HABP2, HIPK4, HP, HPR, HPX, HRG, IGFALS, IGL, IGLL1, ITIH1, ITIH2, ITIH3, ITIH4, JCHAIN, KLKB1, KNG1, LBP, LCAT, LRG1, LUM, MASP1, ORM1, ORM2, PGLYRP2, PIGR, PLG, PON1, PRG4, PROC, PROS1, PROZ, PRSS3, PZP, RYR2, SAA4, SELENOP, SERPINA1, SERPINA10, SERPINA3, SERPINA4, SERPINA6, SERPINA7, SERPINC1, SERPIND1, SERPINF1, SERPINF2, SERPING1, SHBG, SIGLEC16, ST3GAL6, TESK2, TF, TTR, VTN
Column: BLOODA_ADV-2024-014165-mmc2.xlsx-Sheet2-Unnamed_1

Paper: PMC12181003
